Paper: PMC3676170
Gene lists read by software from the paper's tables and supplementary files (Rummagene). Names were converted to human gene symbols, whatever the organism studied; row order is not kept.

Column: v1.xml-Table_1-Abbreviation
Genes (6): SLC34A3, GATM, GALNT3, PHEX, ELP1, CASR
